Paper: PMC13521934
Gene lists read by software from the paper's tables and supplementary files (Rummagene). Names were converted to human gene symbols, whatever the organism studied; row order is not kept.

Column: v1.xml-Table_4-Group
Genes (9): MT-ATP6, MT-ATP8, MT-ND1, MT-ND2, MT-ND3, MT-ND4, MT-ND4L, MT-ND5, MT-ND6
